Source: Rummagene, which extracts columns of genes from supplementary tables. Genes are given as human symbols even where the study used another organism, and not in the table's order.

Genes (499): ABCA3, ACACA, ACAP2, ACAT2, ACBD3, ACBD6, ACLY, ADAM9, ADAMTS8, ADAR, ADGRL3, ADRA1A, AHNAK2, AIRIM, ALK, ANXA1, ANXA5, AP2B1, APOBEC3B, APPBP2, AREL1, ARHGAP12, ARHGAP19, ARL3, ARL6IP1, ARMC1, ARMH4, ASCC1, ASIC2, ASTN1, ATAD1, ATP1A1, ATP6V0A1, ATP6V1H, B3GALNT1, B4GALT5, BAG5, BBS2, BCCIP, BECN1, BEND5, BPNT2, BRINP1, C1QL1, C1QTNF2, C1orf198, C7orf25, CA3, CABP7, CACNA2D1, CADM1, CALCRL, CAMK2D, CAPZB, CARHSP1, CASZ1, CCDC167, CCDC25, CCDC43, CCT3, CCT6B, CD44, CD47, CDC26, CDH2, CDH4, CDH8, CEP44, CFAP418, CGRRF1, CHCHD7, CHD6, CHI3L1, CHI3L2, CHIC2, CHIT1, CHPF, CHRM3, CHST10, CHST8, CIAPIN1, CINP, CKLF, CKS1B, CLSTN2, CMTM3, CNBP, CNTNAP1, COMMD7, COPB2, COPRS, COPS3, COPS4, COPS5, COQ7, COX11, COX16, CPNE3, CRMP1, CTNNB1, CTSO, CUEDC2, CUL2, CUL3, CWC22, CWF19L1, CYB5R3, CZIB, DAD1, DARS1, DBNDD1, DBR1, DCAF13, DCLRE1A, DCTN3, DDX47, DDX60, DERL1, DHCR7, DHX15, DMAC1, DNAJA2, DNAJB14, DNER, DPM1, DSC3, DST, DTX3L, DYNC1LI1, EBNA1BP2, EEF1AKMT2, EFCAB11, EFCAB13, EFTUD2, EHBP1, EHD2, EIF2AK2, EIF3H, EIF5A2, ELOVL4, ELOVL6, EMC3, EMC8, EMP3, ENO2, EPM2AIP1, ERG28, ERH, ERI1, ERO1A, EXD2, EXOC5, F3, FANCL, FBXO8, FBXW7, FDPS, FEM1C, FERMT2, FEZ2, FH, FNDC4, FRMD5, FYN, G3BP2, GALC, GAP43, GDF9, GDI2, GGCX, GLIPR2, GLRX2, GLT8D1, GMFB, GNA14, GNB4, GOLIM4, GPM6A, GPR155, GPRC5A, GRIA1, GRPEL1, GSDME, GSPT1, H2AZ1, HAPSTR1, HGF, HINT2, HLTF, HMGCS1, HP1BP3, HPF1, HRH1, HS2ST1, HSD17B7, HSDL1, HSPA13, IDI1, IFIT5, IFT52, IFT70A, ILF2, INO80C, INTS2, IRF9, ITGB1BP1, JAK1, KARS1, KCNH1, KCNJ10, KCTD18, KHDRBS3, KIDINS220, KIF3A, KIFAP3, KLHL27, KLHL9, KPNA1, KPNA4, KPNB1, KRCC1, LEPROT, LIPA, LKAAEAR1, LNPK, LPCAT1, LRP12, LRRC40, LRRCC1, LRRN3, LRRTM2, LRRTM3, LSAMP, LYNX1, LYPD1, LZIC, MAGEF1, MAGI3, MANEAL, MANF, MAPKAP1, MAPRE1, MARCKSL1, MCMBP, MCMDC2, MECR, MED6, MED7, METTL18, METTL5, MFAP3, MISO1, MPP4, MREG, MRPL20, MRPL27, MRPL39, MRPL40, MRPL9, MRPS14, MRPS23, MSMO1, MT1F, MYBL1, MYBPH, NAA50, NAE1, NBAS, NCALD, NCBP2, NDUFA6, NDUFAB1, NDUFB6, NECTIN3, NEIL2, NEK4, NES, NETO2, NGEF, NGFR, NKIRAS1, NMI, NOC3L, NRDC, NSL1, NSMCE1, NUCLEOLIN, NUDT21, NUDT6, OGFOD1, OXR1, PAG1, PARL, PCDH7, PCOLCE2, PDCL, PDE6D, PDHB, PEF1, PENK, PEX10, PEX12, PEX2, PFDN4, PFKFB4, PGAP1, PGM2L1, PGRMC2, PHB1, PHF5A, PIGC, PIGH, PIGK, PIK3R4, PLA2G12A, PLEKHF2, PLRG1, PMP2, PNPLA3, POFUT2, POLR2D, POLR3GL, POMGNT2, PPA1, PPAT, PPIL1, PPIL3, PPP1R7, PPP2R2B, PPP2R3C, PPP3CA, PPT1, PRIMA1, PRKAB2, PRKCB, PRKDC, PRKRA, PRMT2, PRMT9, PSMA2, PSMD6, PSME3IP1, PTTG1IP, PXMP4, PXYLP1, PYGL, PYURF, RABAC1, RABIF, RABL3, RANBP6, RARRES1, RBM12B, RBM43, RBX1, RCAN3, RCHY1, RDH10, RFC4, RGS4, RIOX2, RMDN1, RNF168, RNF175, RNPS1, RPA2, RPL39L, RPRD1A, RRN3, RRP7A, RTCB, RTN1, RTN4, RUBCN, RUFY3, RUVBL1, S100A10, S100A3, S100B, SAR1A, SC5D, SCARA3, SCARB2, SCG2, SDHB, SEC14L2, SEC61A1, SELENOK, SERPINA3, SF3B6, SGCB, SHISA5, SHISA7, SHISA9, SIPA1L1, SIPA1L2, SLC10A6, SLC25A1, SLC25A17, SLC25A21, SLC30A1, SLC35B1, SLC41A3, SLC44A5, SLC7A10, SMAD2, SMG8, SMU1, SNIP1, SNRNP200, SNRNP40, SNRPN, SOX10, SPOCD1, SPP1, SQLE, SRBD1, SREBF2, SRGAP2C, SSU72, SSX2IP, STX12, SULF1, SUPT4H1, SVBP, TAF13, TAFA2, TBCCD1, TCTN3, TDRKH, TENM4, THRB, TIAM1, TIMM8B, TM2D2, TMED10, TMEFF2, TMEM108, TMEM170A, TMEM186, TMEM242, TMEM38B, TMEM68, TMEM71, TOMM70, TOX, TPST1, TRAM1L1, TRAPPC3, TRIM37, TRIM69, TRIM9, TRMT10C, TRMT5, TSPAN31, TSPAN5, TTC8, TTI2, TTLL1, TUBA1A, TUBB3, TXNDC12, TXNDC16, UBA3, UBE2E1, UBE3A, UBR7, USP46, VCPIP1, VIRMA, VMA22, VPS35, WARS1, WDR53, WDR5B, WDR82, WDR89, XPO6, XRCC6, YARS1, YIPF5, YWHAQ, ZBED8, ZBTB21, ZFP90, ZFYVE1, ZFYVE26, ZNF16, ZNF22, ZNF23, ZNF24, ZNF32, ZNF385D, ZNF436, ZNF665, ZNF706, ZNF772, ZSCAN1, ZSWIM7
Column: cd-23-0131_table_s7_suppst7.xlsx-S7_GSEA_Radiographic_Response-Unnamed_1
Caption: GSEA of genes associated with positive or negative correlation with radiographic response to ONC201 treatment  Click here for additional data file

Genes (480): ABCB8, ABCF1, ABR, ABTB1, ACTA2, ACTN4, ADCK5, ADGRA2, ADNP, ADORA1, AGK, AGPAT5, AIFM3, AKAP13, ALDH16A1, ANKRD49, ARAP3, ARB2A, ARHGAP4, ARHGEF17, ARHGEF40, ARID1A, ARL6, ARMC6, ARPC1A, ARPC5L, ATAD3A, ATAD3B, ATXN7L3, B3GALT6, B4GALT7, BAHCC1, BCAP29, BCS1L, BHLHE40, BLZF1, BMPR1B, BORA, BSN, C2orf68, CA12, CABIN1, CACNA2D4, CARS2, CBX5, CCAR2, CCDC137, CCDC51, CCNA2, CCNB2, CCNF, CDC23, CDC45, CDC6, CDCA2, CDCA5, CDH5, CELSR2, CENPO, CHAF1A, CHD7, CHD8, CHD9, CHEK1, CHRM3, CHTOP, CIC, CISD3, CLASP1, CLHC1, CLK2, CNPY2, CNPY4, COL1A1, COX6B2, CPNE5, CSE1L, CSK, CSNK1G1, CTDSP2, CUBN, CXXC1, CYTH2, DAGLA, DCTN5, DDX56, DEPDC5, DGCR8, DHDDS, DHX16, DHX34, DIAPH3, DIDO1, DNAH6, DNAI1, DNAJC9, DNTTIP1, DOCK8, DOT1L, DTD2, DTL, DUS3L, DUSP28, DYRK1B, E2F4, EDC4, EEFSEC, EFCC1, EFTUD2, EIF2AK4, EIF5A, EMC2, EMILIN1, ENDOG, ENO2, ENTPD7, EPB41L1, EPHB3, EPHB4, ERBB2, ERCC6L2, ESPL1, ESYT1, EXO5, EXOSC10, EXOSC4, EXOSC9, FADS1, FADS2, FAHD1, FAM32A, FANCM, FBXL19, FBXO22, FCHO1, FIRRM, FLNB, FRMD4A, FRS2, FZD2, FZR1, GALNS, GALT, GBA1, GBA2, GBX2, GCDH, GFAP, GLE1, GLT8D1, GNA12, GNE, GPR156, GRK5, GTF2E1, GTF2H3, GTPBP3, GTSE1, HACD3, HACL2, HDAC3, HDDC3, HIVEP1, HLCS, HMBS, HMGXB4, HOOK2, HORMAD2, IARS2, IFFO1, IFI16, IFI35, IFT122, IFT140, IFT88, IGDCC4, IGSF9, INPP5B, INVS, IPO9, IQCE, IQSEC1, IRF2, IRF2BP1, IRF3, ITPA, ITSN1, JRKL, KCNQ5, KCTD3, KCTD5, KDM2B, KDM4B, KIAA0753, KIF18B, KIF22, KIF4A, KIFC1, KLHDC1, KLHDC3, KLHL27, KRABD3, KREMEN1, LBHD1, LETM2, LGALS2, LGI2, LGR5, LIFR, LIMD2, LMNB1, LOXL1, LPIN1, LRP8, MALT1, MAMSTR, MANEAL, MAP3K12, MAP3K3, MAP4K2, MAPDA, MCF2L, MCM5, MDC1, MED22, MEGF8, METTL23, MICALL1, MINK1, MIPEP, MLKL, MMAB, MOK, MRI1, MRPL12, MRPL57, MRPS11, MRPS18B, MRTO4, MTCL2, MVK, MYBPC2, MYO1B, NACC1, NAT10, NAV1, NCAN, NCDN, NCLN, NDRG4, NEK4, NES, NHERF1, NHLRC4, NIPA2, NLK, NLRC3, NOL12, NOP56, NOSIP, NR1H2, NRGN, NUDT1, NUP214, OGFOD2, OLIG2, OPA1, ORAI2, OSMR, OTUD7B, OVCA2, PAAF1, PBRM1, PC, PDCD4, PDK2, PELI3, PFKFB4, PFKP, PHC2, PHF12, PHF13, PHLDB1, PIGO, PKN3, PLEKHA6, PLEKHG3, PLEKHO1, PLOD1, PMS1, PNPLA7, PODNL1, PODXL, POFUT4, POLA2, POLD1, POLG, POLR1B, POP1, POU3F3, POU6F2, PPARA, PPFIA3, PPP1R10, PPP1R13L, PPP1R9B, PRCD, PRICKLE2, PRKACA, PRKAR1B, PRKAR2A, PRKRIP1, PRMT1, PROSER3, PRR11, PRSS33, PSKH1, PSPH, PSRC1, PTP4A3, PTPMT1, PTRH2, QRICH2, RAB20, RAB36, RAB7B, RAD51AP1, RAG1, RAI14, RANBP1, RASSF5, RBAK, RBMXL1, REEP6, RFXANK, RHBDL3, RNASEH2C, RNF213, RNF31, RNF4, RNF40, RORA, RPE, RSRC1, RSU1, RTN1, RUFY2, SBNO2, SCAF1, SCAMP4, SCARA3, SCHIP1, SCRIB, SEMA4C, SERHL2, SETD1A, SETMAR, SH2D3C, SH3TC2, SIGMAR1, SKI, SLC13A3, SLC22A23, SLC25A1, SLC25A28, SLC26A2, SLC2A10, SLC35E1, SLC38A12, SLC38A3, SLC7A6, SLCO4A1, SMARCC2, SMC1A, SMC2, SMC6, SMG6, SMPD4, SMYD2, SNAP47, SNRNP200, SNX1, SNX17, SNX8, SOCS3, SOCS4, SORT1, SPG7, SPIRE2, SPRTN, SREBF1, SRGAP2, SSH1, ST3GAL3, STAC2, STIM2, STMN3, SUFU, SUMF1, SUV39H1, SZT2, TACC3, TADA2A, TBL3, TCEA2, TCEANC2, TCTA, TEAD1, TECR, TELO2, TET3, TEX264, THADA, THAP11, THAP9, THEM6, THUMPD3, TIMM22, TK2, TLE2, TLN1, TMEM117, TMEM143, TMEM201, TMEM43, TMEM70, TMEM80, TNFRSF1B, TNPO2, TNS2, TOMM40, TOP3B, TPCN1, TRIM69, TRMT2A, TSHZ1, TSSK6, TTF1, TTL, TTLL5, TTYH3, TXNRD2, TYMP, TYMS, UNG, USP19, VPS45, VPS52, VPS9D1, WDR83, WDR90, WNT10B, XPO4, ZBTB12, ZBTB41, ZC3H14, ZC3H18, ZDHHC1, ZEB1, ZFP36L2, ZNF117, ZNF142, ZNF146, ZNF3, ZNF324, ZNF324B, ZNF346, ZNF398, ZNF48, ZNF480, ZNF485, ZNF512B, ZNF551, ZNF570, ZNF628, ZNF655, ZNF687, ZNF775, ZNF8, ZNHIT2
Column: cd-23-0131_table_s14_suppst14.xlsx-S14_GSEA_H3K27ac_RNA_007_ONC201-Unnamed_3
Caption: GSEA analysis of genes with significantly lower H3K27ac at promoters and enhancers and reduced gene expression in DIPG007 cells treated with ONC201 versus vehicle  Click here for additional data file

Genes (1253): AACS, AASDH, AASDHPPT, ABAT, ABCA3, ABCB10, ABCB4, ABCB6, ABCB7, ABCB8, ABCB9, ABCC1, ABCC2, ABCC4, ABCC5, ABCD1, ABCD3, ABCD4, ABCE1, ABCF1, ABCF2, ABCF3, ABCG1, ABHD10, ABHD11, ABHD12, ABHD13, ABHD14B, ABHD2, ABHD4, ABHD5, ACACA, ACACB, ACAD10, ACAD11, ACAD8, ACAD9, ACADM, ACADS, ACADSB, ACAT2, ACBD3, ACBD4, ACBD5, ACER3, ACHE, ACLY, ACO1, ACOT1, ACOT11, ACOT2, ACOT7, ACOT9, ACOX1, ACOX3, ACOXL, ACSBG1, ACSF3, ACSL1, ACSL3, ACSS1, ACSS2, ACSS3, ACY1, ADA, ADCY1, ADCY3, ADCY5, ADCY7, ADCY9, ADI1, ADPGK, AFMID, AGA, AGK, AGL, AGPAT1, AGPAT2, AGPAT3, AGPAT5, AGPS, AHCY, AHCYL1, AHCYL2, AK1, AK3, AK7, AKR1A1, AKR1C1, AKR1C2, AKR1C3, ALAD, ALAS1, ALDH16A1, ALDH1B1, ALDH1L1, ALDH2, ALDH4A1, ALDH5A1, ALDH6A1, ALDH9A1, ALDOA, ALDOC, ALG1, ALG11, ALG14, ALG2, ALG5, ALG6, ALG8, ALG9, AMACR, AMD1, AMDHD2, AMPD2, AMPD3, AMT, AMY2B, ANKH, AOC2, APEH, APRT, ARG2, ARSB, ARSI, ARSJ, AS3MT, ASAH1, ASAH2, ASAH2B, ASL, ASMTL, ASNS, ASNSD1, ASPNAT, ASS1, ATP10A, ATP11A, ATP11C, ATP13A2, ATP13A3, ATP1A1, ATP1A3, ATP1B1, ATP1B3, ATP2A2, ATP2A3, ATP2B1, ATP2B4, ATP2C1, ATP6AP1, ATP6AP2, ATP6V0A1, ATP6V0A2, ATP6V0B, ATP6V0C, ATP6V0E1, ATP6V0E2, ATP6V1A, ATP6V1B2, ATP6V1C1, ATP6V1C2, ATP6V1E1, ATP6V1E2, ATP6V1F, ATP6V1G1, ATP6V1G2, ATP6V1H, ATP7A, ATP7B, ATP8B2, ATP8B3, ATP9A, AUH, B3GALNT2, B3GALT1, B3GALT2, B3GALT6, B3GAT2, B3GAT3, B3GNT2, B3GNT5, B3GNT7, B3GNT9, B4GALNT4, B4GALT1, B4GALT2, B4GALT3, B4GALT4, B4GALT5, B4GALT7, BBOX1, BCAT2, BCHE, BCKDHA, BCKDHB, BDH2, BEST1, BLVRA, BLVRB, BPHL, BPNT1, BTD, C1GALT1, CA11, CA12, CA13, CA14, CA2, CA5B, CA9, CACNA1D, CACNA1E, CACNA2D1, CACNA2D4, CACNB1, CACNB3, CACNG4, CACNG7, CACNG8, CAD, CANT1, CAT, CATSPER2, CBR1, CBR3, CBR4, CBS, CDADC1, CDIPT, CDS2, CERK, CES2, CHI3L1, CHIT1, CHKA, CHPF, CHPF2, CHPT1, CHRNA10, CHRNA5, CHRNA7, CHRNB2, CHRND, CHST1, CHST10, CHST11, CHST12, CHST14, CHST2, CHST3, CHST5, CHST7, CHSY1, CHSY3, CKB, CLCC1, CLCN2, CLCN3, CLCN4, CLIC1, CLIC2, CLYBL, CMBL, CNDP2, CNP, COASY, COMT, COQ10A, COQ10B, COQ2, COQ4, COQ7, COQ9, COX11, COX15, COX16, COX17, COX18, COX19, COX4I1, COX5A, COX5B, COX6A1, COX6B1, COX6B2, COX7A2, COX7A2L, COX7B, COX7C, COX8A, COXFA4, COXFA4L2, CPOX, CPS1, CPT2, CRAT, CRLS1, CROT, CRYL1, CRYZL1, CS, CSAD, CSGALNACT1, CSGALNACT2, CTBS, CTH, CTNS, CUBN, CYB561, CYB5A, CYB5D1, CYB5D2, CYB5R3, CYB5R4, CYB5R5, CYBRD1, CYP1A1, CYP1B1, CYP20A1, CYP21A2, CYP27A1, CYP27C1, CYP2E1, CYP2U1, CYP3A5, CYP4F11, CYP4V2, CYP51A1, CYP7B1, DAD1, DAGLA, DBH, DBT, DCK, DCTD, DCXR, DDAH1, DDAH2, DDHD1, DDHD2, DDOST, DDT, DECR1, DEGS1, DERA, DGAT2, DGKA, DGKD, DGKE, DGKQ, DGKZ, DGUOK, DHCR24, DHCR7, DHDDS, DHFR, DHODH, DHRS1, DHRS13, DHRS2, DHRS7, DHTKD1, DLAT, DLD, DOLK, DOLPP1, DPAGT1, DPM1, DPM2, DPM3, DPYD, DPYSL2, DPYSL3, DPYSL4, DPYSL5, DSE, DTYMK, DUT, EBP, EBPL, ECHDC1, ECHDC2, ECHS1, EDEM1, EDEM2, EDEM3, EHHADH, ELOVL3, ELOVL4, ELOVL6, ENO1, ENO2, ENO3, ENOPH1, ENOSF1, ENOX2, ENTPD1, ENTPD4, ENTPD5, ENTPD6, ENTPD7, EPHX1, ETFB, EXT1, EXT2, EXTL1, EXTL2, EXTL3, FADS1, FADS2, FADS3, FAH, FAHD1, FAHD2A, FAR1, FAR2, FASN, FDFT1, FDPS, FDX1, FDXR, FECH, FH, FIG4, FLAD1, FLVCR1, FMO5, FN3KRP, FOLR1, FOXRED1, FOXRED2, FPGT, FUCA2, FUT1, FUT4, FUT8, G6PC3, G6PD, GAA, GABRA5, GABRB1, GABRB3, GABRD, GABRR1, GABRR2, GAD1, GAL3ST4, GALE, GALK1, GALM, GALNS, GALNT1, GALNT10, GALNT12, GALNT14, GALNT4, GALNT9, GALT, GAMT, GANAB, GANC, GART, GBA1, GBA2, GBE1, GCDH, GCH1, GCLC, GCNT2, GCSH, GDE1, GDPD1, GDPD2, GDPD5, GFOD1, GFOD2, GFPT1, GFPT2, GGH, GGPS1, GGT5, GGT7, GLB1, GLB1L, GLB1L3, GLDC, GLOD4, GLRX, GLRX3, GLS, GLT8D1, GLTP, GLUD1, GLUL, GLYATL2, GMDS, GMPPA, GMPPB, GMPR, GMPS, GNE, GNPDA1, GNPDA2, GNPNAT1, GNS, GOT1, GPAM, GPD1L, GPD2, GPI, GPLD1, GPT2, GPX1, GPX3, GPX4, GRIA4, GRIK2, GRIN2C, GRIN2D, GSS, GSTA4, GSTK1, GSTM3, GSTP1, GUK1, GYG1, GYG2, GYS1, H6PD, HACL2, HADH, HADHA, HAGH, HAGHL, HAS2, HAS3, HCN2, HDC, HEXA, HEXB, HGSNAT, HIBADH, HIBCH, HK2, HKDC1, HLCS, HMBS, HMGCL, HMGCR, HMGCS1, HMOX1, HMOX2, HNMT, HPRT1, HS2ST1, HS3ST3A1, HS6ST1, HS6ST2, HSD11B1L, HSD11B2, HSD17B1, HSD17B11, HSD17B14, HSD17B4, HSD17B7, HSD3B7, HSDL1, HSDL2, HYAL1, HYAL2, HYAL3, IAH1, IDH1, IDH3A, IDI1, IDS, IDUA, IMPA2, IMPDH1, IMPDH2, INPP1, INPP5A, INPP5B, INPP5F, INPP5J, INPPL1, IP6K1, IP6K2, IP6K3, IPMK, IPPK, ISCA1, ISCA2, ISYNA1, ITPA, ITPK1, ITPKB, ITPKC, ITPR2, IVD, KCNAB3, KCNC3, KCNC4, KCND1, KCND3, KCNE4, KCNF1, KCNG1, KCNG3, KCNG4, KCNH2, KCNH3, KCNJ13, KCNJ16, KCNJ2, KCNJ4, KCNJ5, KCNK12, KCNK2, KCNK3, KCNK5, KCNMB1, KCNMB2, KCNN3, KCNQ2, KCNQ5, KCTD10, KCTD11, KCTD12, KCTD13, KCTD15, KCTD18, KCTD2, KCTD20, KCTD21, KCTD3, KCTD5, KCTD6, KCTD7, KCTD9, KDSR, KHK, KLB, LBR, LCAT, LCTL, LDHA, LDHB, LIAS, LIPA, LIPE, LNPEP, LPCAT1, LPCAT3, LPCAT4, LPGAT1, LPIN1, LPIN2, LPIN3, LPL, LTA4H, LYPLA1, LYPLAL1, MAGT1, MAN1C1, MAN2A2, MAN2B1, MAN2B2, MAN2C1, MANBA, MANEA, MANEAL, MAPDA, MAT2A, MBOAT1, MBOAT7, MCAT, MCOLN1, MDH1, MDH2, MECR, MFSD1, MFSD11, MGAT1, MGAT2, MGAT3, MGAT4A, MGAT5, MGAT5B, MGLL, MGST1, MGST2, MGST3, MICAL1, MICAL2, MINPP1, MLYCD, MMAA, MMAB, MMACHC, MMADHC, MOCS1, MOCS3, MPI, MPST, MSRA, MT-CYB, MT-ND1, MT-ND2, MT-ND3, MT-ND5, MTAP, MTHFD1, MTHFD1L, MTHFD2, MTHFR, MTHFSD, MTTP, MVD, MVK, NADK, NADSYN1, NAGA, NAGK, NAGLU, NAGPA, NAGS, NANP, NAT1, NAT10, NAT14, NAT9, NDOR1, NDST1, NDST2, NDST3, NDUFA1, NDUFA10, NDUFA11, NDUFA13, NDUFA3, NDUFA5, NDUFA6, NDUFA7, NDUFA8, NDUFA9, NDUFAF1, NDUFAF2, NDUFB11, NDUFB2, NDUFB3, NDUFB4, NDUFB5, NDUFB8, NDUFB9, NDUFC1, NDUFS1, NDUFS4, NDUFS6, NDUFS7, NDUFS8, NDUFV1, NDUFV2, NDUFV3, NEU1, NEU3, NFS1, NIPA1, NIT1, NIT2, NME2, NME3, NME4, NME6, NMNAT1, NMNAT2, NMNAT3, NNMT, NOS2, NPC1, NPC2, NPL, NPR1, NQO1, NQO2, NSDHL, NT5DC1, NT5DC2, NT5DC3, NT5E, NUDT1, NUDT11, NUDT12, NUDT14, NUDT16, NUDT16L1, NUDT17, NUDT19, NUDT2, NUDT21, NUDT22, NUDT3, NUDT4, NUDT5, NUDT6, NUDT8, OAS3, OAT, ODC1, OGDH, OGDHL, OGFOD1, OGFOD2, ORAI1, ORAI2, ORAI3, OXA1L, OXCT2, OXSM, P2RX5, P2RX7, PAICS, PAM, PANK1, PANK2, PANK3, PANK4, PAPSS1, PAPSS2, PC, PCBD1, PCBD2, PCCB, PCK2, PCTP, PCYOX1, PCYOX1L, PCYT1A, PCYT1B, PCYT2, PDE10A, PDE2A, PDE3B, PDE4B, PDE4C, PDE4D, PDE6A, PDE6D, PDE7B, PDE8A, PDHB, PDHX, PDSS1, PDSS2, PDXP, PECR, PEMT, PFAS, PFKFB2, PFKFB3, PFKFB4, PFKL, PFKP, PGAM1, PGAM5, PGD, PGK1, PGLS, PGM1, PGM2L1, PHGDH, PHOSPHO2, PI4K2A, PI4KB, PIGC, PIGF, PIGG, PIGH, PIGK, PIGL, PIGM, PIGN, PIGO, PIGP, PIGQ, PIGT, PIGV, PIGW, PIGY, PIK3C2A, PIK3C3, PIK3CA, PIK3CB, PIK3R2, PIK3R3, PIK3R4, PIK3R5, PIP4K2A, PIP4K2B, PIP4K2C, PIP5K1A, PIP5KL1, PLA2G12A, PLA2G4A, PLA2G5, PLA2G6, PLCB1, PLCB3, PLCB4, PLCD3, PLCD4, PLCE1, PLCG2, PLCH2, PLCL1, PLCL2, PLCXD1, PLD3, PLD6, PMM1, PMM2, PNPLA2, PNPLA3, PNPLA6, PNPLA7, PNPO, POFUT1, POFUT2, POFUT4, POMGNT1, POMT1, POMT2, PON2, PPA1, PPCDC, PPCS, PRDX3, PRDX4, PRDX5, PRDX6, PRPS1, PRPS2, PRPSAP1, PSPH, PTEN, PTER, PTGDS, PTGES, PTGES2, PTGIS, PTGR2, PTGR3, PTGS2, PTS, PYCR1, PYCR2, PYGB, PYGM, QPRT, QTGAL, RDH13, RDH14, RDH5, RENBP, RETSAT, RFK, RPE, RRM1, RRM2, RRM2B, RYR3, SARDH, SAT1, SAT2, SCCPDH, SCD, SCD5, SCLY, SCN1A, SCN1B, SCN2A, SCN3A, SCN4B, SCP2, SDHA, SDHB, SDR39U1, SEPHS1, SEPHS2, SFXN1, SFXN2, SFXN3, SFXN5, SGPP1, SGPP2, SGSH, SHMT1, SHMT2, SLC10A3, SLC10A4, SLC10A7, SLC11A1, SLC12A1, SLC12A2, SLC12A4, SLC12A5, SLC12A6, SLC12A8, SLC13A3, SLC13A4, SLC16A1, SLC16A13, SLC16A14, SLC16A6, SLC16A7, SLC17A5, SLC17A7, SLC17A8, SLC19A1, SLC19A2, SLC19A3, SLC1A1, SLC1A3, SLC1A4, SLC1A5, SLC20A1, SLC20A2, SLC22A23, SLC22A5, SLC23A2, SLC24A1, SLC25A1, SLC25A10, SLC25A11, SLC25A13, SLC25A14, SLC25A16, SLC25A18, SLC25A19, SLC25A20, SLC25A21, SLC25A22, SLC25A24, SLC25A25, SLC25A26, SLC25A27, SLC25A28, SLC25A29, SLC25A3, SLC25A30, SLC25A32, SLC25A33, SLC25A34, SLC25A36, SLC25A37, SLC25A38, SLC25A39, SLC25A4, SLC25A40, SLC25A45, SLC25A46, SLC25A5, SLC25A6, SLC26A2, SLC26A4, SLC27A1, SLC27A3, SLC27A4, SLC29A1, SLC29A2, SLC2A1, SLC2A10, SLC2A12, SLC2A6, SLC2A8, SLC30A1, SLC30A5, SLC30A6, SLC30A7, SLC30A9, SLC31A1, SLC33A1, SLC33A2, SLC35A1, SLC35A2, SLC35A4, SLC35A5, SLC35B1, SLC35B2, SLC35B4, SLC35C1, SLC35D2, SLC35D3, SLC35E1, SLC35E3, SLC35E4, SLC35F2, SLC35F5, SLC36A1, SLC36A4, SLC37A2, SLC37A3, SLC37A4, SLC38A1, SLC38A12, SLC38A2, SLC38A3, SLC38A6, SLC38A7, SLC39A10, SLC39A13, SLC39A14, SLC39A3, SLC39A6, SLC39A7, SLC39A8, SLC39A9, SLC3A2, SLC41A1, SLC41A3, SLC43A1, SLC43A2, SLC43A3, SLC44A2, SLC44A3, SLC45A3, SLC46A1, SLC4A2, SLC4A3, SLC4A4, SLC4A7, SLC5A3, SLC5A6, SLC61A1, SLC67A1, SLC67A2, SLC6A15, SLC6A6, SLC6A8, SLC6A9, SLC75A1, SLC7A1, SLC7A11, SLC7A2, SLC7A5, SLC7A6, SLC7A8, SLC9A1, SLC9A3, SLC9A6, SLC9A8, SLC9A9, SLCO2A1, SLCO4A1, SLCO5A1, SMOX, SMPD4, SMS, SOAT1, SOD1, SOD3, SORD, SPHK2, SPNS1, SPR, SPTLC1, SPTLC2, SPTLC3, SQLE, SRD5A1, SRM, SRR, SRXN1, ST3GAL2, ST3GAL3, ST3GAL4, ST3GAL5, ST6GAL1, ST6GALNAC3, ST6GALNAC4, ST6GALNAC6, ST8SIA1, STAR, STARD10, STARD13, STARD3, STARD3NL, STARD4, STARD7, STARD9, STS, SUCLA2, SUCLG1, SULT4A1, SUOX, SV2A, SYNJ1, TALDO1, TAP1, TAP2, TCIRG1, THEM4, THNSL1, THNSL2, THTPA, TK1, TK2, TKT, TM7SF2, TMLHE, TPCN1, TPCN2, TPI1, TRPA1, TRPC1, TRPM4, TRPM8, TRPV1, TRPV6, TST, TTYH1, TTYH2, TTYH3, TXNRD1, TXNRD2, TXNRD3, TYMP, TYMS, UAP1, UAP1L1, UCK1, UCKL1, UCP2, UCP3, UEVLD, UGCG, UGDH, UMPS, UPP1, UPRT, UQCRB, UQCRC2, UQCRH, UQCRQ, UROD, UROS, UST, VDAC2, VDAC3, VKORC1L1, WWOX, XYLB
Column: cd-23-0131_table_s11_suppst11.xlsx-S11_Volcano_DEG_007_ONC201-Table_S11_Volcano_plot_of_differentially_expressed_genes_in_DIPG007_cells_treated_with_ONC201_versus_vehicle
Caption: Volcano plot of differentially expressed genes in DIPG007 cells treated with ONC201 versus vehicle  Click here for additional data file

Genes (485): ABCB8, ABR, ACACA, ACOT11, ACTA2, ACTN4, ADGRA2, ADNP, ADORA1, AGK, AGL, AGPAT5, AKAP13, ALDH16A1, ALPK2, ANXA6, APBB2, ARAP3, ARB2A, ARHGEF17, ARHGEF40, ARPC1A, ARPC5L, ASB4, ATAD3A, ATAD3B, ATP13A2, ATP2B4, B4GALT7, BAHCC1, BBOX1, BCAP29, BCS1L, BMPR1A, BMPR1B, BRI3BP, BSN, C19orf44, C2CD3, C5, CA12, CABIN1, CACNA1E, CACNA2D4, CAMK2B, CARS2, CBX5, CCAR2, CCDC51, CCNF, CDC23, CDC45, CDC6, CDCA5, CDH5, CDK12, CDK14, CELSR2, CENPO, CHAF1A, CHD7, CHD9, CHRM3, CHST12, CIC, CISD3, CKB, CLASP1, CLCN4, CLK2, CNPY2, COLQ, COQ9, COX6B2, CPNE5, CRISPLD1, CSE1L, CSK, CSNK1G1, CTDSP2, CUBN, CYTH2, DAGLA, DCHS1, DCTN5, DDX56, DECR1, DEGS1, DEPDC5, DGCR8, DHX16, DHX34, DIAPH3, DIDO1, DNAH6, DNAI1, DNAL4, DNTTIP1, DOCK8, DOT1L, DPYSL5, DTL, DYRK1B, EDC4, EEFSEC, EFCC1, EGFR, EHBP1L1, EIF2AK4, EIF5A, ELOVL3, ELP6, EMC2, EML1, ENDOG, ENO2, EP300, EPB41L1, EPDR1, EPHB3, EPHB4, EPS8L1, ERCC6L2, ESPL1, ESRRG, EXO1, EXOSC10, EXOSC4, EXOSC9, EYA1, FADS1, FADS2, FAM168A, FAM20B, FAM32A, FANCM, FBLN7, FBXL17, FBXL19, FCGR2A, FCHO1, FLNB, FRMD4A, FRS2, FSIP1, FUS, FZR1, GALNS, GALNT10, GALT, GBA1, GBE1, GCDH, GFAP, GLE1, GNA12, GNE, GPATCH8, GPR156, GPR161, GRK5, GTF2H3, GTPBP3, GTSE1, HACD3, HACE1, HACL2, HIBADH, HIVEP1, HLCS, HOOK2, HORMAD2, HRC, IARS2, IFFO1, IFI16, IFI35, IFT122, IFT140, IFT88, IGDCC3, IGDCC4, IGSF9, INPP5B, INTS1, INVS, IPO9, IQCE, IQSEC1, IRF2, IRF2BP1, IRF3, ITCH, ITGB5, ITPA, ITSN1, KCNQ5, KCTD3, KCTD5, KDM2B, KDM4B, KIAA0753, KIAA1586, KIF18B, KIFC1, KLHL13, KREMEN1, LBHD1, LDLR, LETM2, LGR5, LIFR, LOXL1, LPIN1, LRP8, LTBP2, LY6G5B, LYRM7, MAMSTR, MANEAL, MAP4K2, MAPDA, MCF2L, MCM5, MED22, MEGF8, MFSD2A, MGAT3, MICALL1, MIPEP, MLKL, MLYCD, MMAB, MOK, MRI1, MRPS11, MTCL2, MVK, MYBPC2, MYO1B, NACC1, NAV1, NCAN, NCEH1, NCLN, NDRG4, NDST1, NEGR1, NEK2, NEK9, NES, NHERF1, NHLRC4, NLRC3, NOL12, NOP56, NOSIP, NR1H2, NRGN, NTHL1, NUP214, NUP85, NUP93, OBSL1, OLIG2, OPA1, ORAI2, OSMR, OTUD7B, PARN, PBRM1, PC, PCED1A, PCYT1B, PDK2, PEAK1, PFKFB4, PFKP, PGBD5, PHC2, PHF13, PHF20, PHLDB1, PIAS1, PIGO, PIK3CB, PKN3, PLEKHA6, PLEKHG3, PLEKHO1, PLOD1, PNPLA3, PNPLA7, PODNL1, PODXL, POLA1, POLA2, POLD1, POLE, POP1, POP4, POU3F3, POU6F2, PPARA, PPFIA3, PPP1R10, PPP1R13L, PPP1R9B, PRICKLE2, PRKACA, PRKAR1B, PRKAR2A, PRMT1, PRR11, PRSS33, PRSS56, PSKH1, PSMG4, PSPH, PTGFRN, PTPMT1, PTPRG, RAB11FIP4, RAB20, RAB22A, RAB36, RAB7B, RAD51AP1, RAI14, RANBP1, RAPGEF5, RASSF5, RAVER1, RCC2, RFT1, RFXANK, RHBDL3, RNASEH2C, RNF213, RNF40, ROBO1, RORA, RPP25L, RPTOR, RSRC1, RTN1, RUFY2, RUNX2, RUVBL2, SATB2, SBNO2, SCAF1, SCAMP4, SCARA3, SCRIB, SDK2, SECTM1, SEMA3G, SEMA4C, SERHL2, SETD1A, SFXN5, SH2D3C, SH3PXD2B, SH3RF1, SIGMAR1, SIPA1L1, SKI, SLC12A2, SLC13A3, SLC1A3, SLC22A23, SLC25A13, SLC25A28, SLC35E1, SLC38A12, SLC38A3, SLC4A4, SLC7A6, SLCO4A1, SMARCA4, SMC1A, SMC2, SMG6, SMPD4, SMYD2, SMYD3, SNAP47, SNRNP200, SNX1, SNX17, SOCS3, SORT1, SOX6, SPG7, SPIRE2, SREBF1, SRGAP2, SSH1, ST3GAL3, STAC2, STIM2, STMN3, SUFU, SUMF1, SUSD6, SUV39H1, SYNPO2L, TACC3, TADA2A, TANGO6, TBC1D31, TBL3, TCEA2, TCEANC2, TCHP, TEAD1, TECR, TEKT2, TELO2, TET1, TET3, TEX264, THADA, TIMM22, TLE2, TLN1, TMEM117, TMEM127, TMEM143, TMEM201, TMEM248, TMEM43, TMEM70, TMEM80, TNFRSF11B, TNFRSF1B, TNPO2, TNS2, TPCN1, TPM3, TRAIP, TRIM56, TRIM69, TSKU, TSSK6, TTF1, TTLL5, TTYH3, TXNRD2, UNK, USP19, USP54, USP6NL, VPS45, VPS52, VPS9D1, VRK2, VSNL1, WDR4, WDR83, WDR90, XKR5, XPO4, XXYLT1, ZC3H18, ZDHHC3, ZFP36L2, ZHX2, ZHX3, ZNF142, ZNF214, ZNF285, ZNF3, ZNF324, ZNF324B, ZNF346, ZNF398, ZNF48, ZNF512B, ZNF628, ZNF655, ZNF687, ZNF8, ZNRF3
Column: cd-23-0131_table_s13_suppst13.xlsx-S13_GSEA_ATAC_RNA_007_ONC201-Unnamed_3
Caption: GSEA analysis of genes with significantly lower chromatin accessibility at promoters and enhancers and reduced gene expression in DIPG007 cells treated with ONC201 versus vehicle  Click here for additional data file

Paper: PMC10618742
